Gene lists read by software from the paper's tables and supplementary files (Rummagene). Names were converted to human gene symbols, whatever the organism studied; row order is not kept.

Genes (11): PTPRC, CENPK, ANXA3, C5orf24, PLXNC1, MS4A1, TPR, RC3H1, HSP90AA1, CAPZA1, PRMT2
Column: v1.xml-Table_2-Gene_Symbol

Paper: PMC4755339
